Gene lists read by software from the paper's tables and supplementary files (Rummagene). Names were converted to human gene symbols, whatever the organism studied; row order is not kept.

Genes (41): NOTCH1 AKT1 MAP2K4 APC PBRM1 PIK3CA KMT2C GATA3 KDM6A NRAS FBXW7 MLH1 RUNX1 MYC BAP1 CTNNB1 CDKN2A CDH1 STK11 EGFR PIK3R1 BRCA1 NF1 IDH1 SETBP1 VHL KRAS DNMT3A FLT3 NPM1 TP53 RET ARID1A NFE2L2 PTEN BRAF MYCN MDM2 IDH2 STAG2 RPL22
Column: cdd201553a.nxml--Unnamed_0
Caption: it is likely that true amorphic variants are not as frequent as hypomorphic variants (**Table 1**)  Classification of cancer mutations according to their consequences on protein activityTP53Rb1CDKN2APTENMLH1FBXW7GATA3KDM6ASTAG2STK11RPL22RUNX1APCNF1ARID1ABAP1CDH1MAP2K4MLL3PBRM1BRCA1VHLRETDNMT3ANOTCH1BRAFKRASMYCMDM2AKT1MYCNCTNNB1EGFRMALAT1NFE2L2NPM1NRASPIK3CAPIK3R1SETBP1IDH1IDH2FLT3

Paper: PMC4495363
